Paper: PMC5171694
Gene lists read by software from the paper's tables and supplementary files (Rummagene). Names were converted to human gene symbols, whatever the organism studied; row order is not kept.

Column: supp_mcs.a001339_Supp_Material.docx-1-HUGO_symbol
Caption: Supplemental Material
Genes (37): ACTB ACTG1 BTF3 CAPZB COMT CRYAB CTSB DNM1L ECH1 ECHDC3 EEF1D EEF2 EIF1 ENO2 FHL1 HNRNPA1 HNRNPM LASP1 LDHA LIMA1 MMUT MYL12A MYL9 NAPA NPM1 PGK1 RANBP2 SCP2 SERPINH1 STMN1 TAGLN THOP1 TPM1 TPM2 TPM4 TUBB VIM
